Paper: PMC10806137
Gene lists read by software from the paper's tables and supplementary files (Rummagene). Names were converted to human gene symbols, whatever the organism studied; row order is not kept.

Column: Table3.XLSX-Table_S3-gene; Table3.XLSX-Table_S3-multi_cox_sig_genes
Genes (12): CDCA4 TSLIG3A CDIN1 ERLIN1 CACNA2D2 DNAJC10 BTBD9 HYLS1 ALG8 EFCC1 DMC1 HOXA1
